Paper: PMC13557588
Source: Rummagene, which extracts columns of genes from supplementary tables. Genes are given as human symbols even where the study used another organism, and not in the table's order.

Column: v1.xml-Table_1-Primary_antibodies
Genes (8): AKT1, ACTB, ESRRA, MAP1LC3B, ACSL4, MTOR, GPX4, SQSTM1
